Gene lists read by software from the paper's tables and supplementary files (Rummagene). Names were converted to human gene symbols, whatever the organism studied; row order is not kept.

Genes (7): ATP5PF F10 F11 F12 F7 F8 F9
Column: 41598_2024_Article_71828.nxml-Table_9-Fun

Paper: PMC11379822
